Paper: PMC4204276
Source: Rummagene, which extracts columns of genes from supplementary tables. Genes are given as human symbols even where the study used another organism, and not in the table's order.

Column: dme0030-1230.nxml--Gene
Caption: Table **2**  Association of the known single nucleotide polymorphisms with baseline estimated GFR, estimated GFR stratified by albuminuria status and time to stage 3B chronic kidney diseaseP-valueLASS2GCKRNAT8TFDP2SHROOM3DAB2SLC34A1VEGFAPRKAG2ADAM28PIP5K1BATXN2DACH1UBE2Q2UMODSLC7A9
Genes (17): ADAM28 ATXN2 CERS2 DAB2 DACH1 GCKR NAT8 OCA2 PIP5K1B PRKAG2 SHROOM3 SLC34A1 SLC7A9 TFDP2 UBE2Q2 UMOD VEGFA
